Paper: PMC5900885
Source: Rummagene, which extracts columns of genes from supplementary tables. Genes are given as human symbols even where the study used another organism, and not in the table's order.

Column: ANIE-57-4412-s002.xlsx-Sheet1-Target
Caption: Supplementary  Click here for additional data file
Genes (10): BTK CCR5 CXCR4 HDAC9 IDO1 PTK2 STING1 TLR4 TLR9 VEGFA
